Source: Rummagene, which extracts columns of genes from supplementary tables. Genes are given as human symbols even where the study used another organism, and not in the table's order.

Genes (5): CCR3, CCR5, CXCR4, CCR2, CXCR2
Column: ijms-13-02636.nxml--Receptor
Caption: HIV infection and multiple sclerosis. Certain chemokines play a key role in brain development (**Table 2**)  Chemokine expression in brain developmentCCR5CXCR4CCR2CCR3CXCR2

Paper: PMC3317678
